Paper: PMC10786875 (part 3 of 3)
Source: Rummagene, which extracts columns of genes from supplementary tables. Genes are given as human symbols even where the study used another organism, and not in the table's order.

Column: 41467_2023_42762_MOESM6_ESM.xlsx-Supp_Fig_2h-gene_name; 41467_2023_42762_MOESM6_ESM.xlsx-Supp_Fig_2h-gene_name_2
Caption: Source Data
Genes (36): ACTA2 CADM2 CD163 CD3E CD68 CD8A CHL1 CSF1R DCN EGFL7 ERBB4 FLT1 GNLY IGFBP5 IL7R ITGB8 KLRD1 MLIP MPZ MS4A7 MSR1 MYL9 NCAM1 NKG7 NOTCH3 NRXN1 PRF1 PRX PTPRB PTPRC S100B SCN7A SOX10 SPARCL1 TAGLN VWF

Column: 41467_2023_42762_MOESM6_ESM.xlsx-Supp_Fig_3c-Unnamed_0
Caption: Source Data
Genes (266): A2M AASS ABCA8 ABCB4 ADM AEBP1 ALDH1A1 ANKRD30B ANKRD36C APCDD1 APOD APOE ARHGEF26 ARID5B ATF3 ATP1A1 BCAS1 BST2 BTG2 C1R C1S CADM1 CALM2 CCL2 CCN2 CCN3 CD151 CD46 CD63 CD74 CD99 CDC42EP5 CDH7 CDKN1C CEMIP2 CHL1 CHPF CLDN11 CLDN19 CMYA5 CNTN1 CNTNAP2 COL20A1 COL28A1 COL8A1 COXFA4L2 CRISPLD2 CRLF1 CTNNAL1 CTSD CXCL14 DCBLD2 DDX17 DKK1 DKK3 DNAJA1 DNAJB1 DRP2 EDIL3 EDNRB EGFL8 EGR1 EIF2AK2 EMP1 F8 FAIM2 FBLN2 FGFBP2 FN1 FOS FOSB FRMD4A FSTL3 FTL GADD45B GAP43 GAPDH GATM GBP1 GDF15 GFRA2 GFRA3 GLDN GNPTAB GSN H2AJ H2AX H2AZ1 HERC6 HEXIM1 HILPDA HLA-DMA HLA-DPA1 HLA-DPB1 HLA-DQA1 HLA-DQB1 HLA-DRA HLA-DRB1 HLA-DRB5 HMGA1 HSPA1A HSPA1B HSPH1 HTRA1 ID2 IDO1 IER2 IER3 IFI27 IFI35 IFI44 IFI44L IFI6 IFIH1 IFIT1 IFIT2 IFIT3 IFITM3 IGFBP2 IGFBP4 IGFBP5 IGFBP6 IGFBP7 IKZF2 IL17B INTS6 IRF1 ISG15 ITGA3 ITIH5 JUN JUNB KCNE4 KCNK12 KLF4 LAMA2 LIMCH1 LMTK1 LOX LPL LTBP4 LY6D LY6E MAF MAL MAP1B MBP MDK MGLL MGP MIA MIF MLIP MME MPZ MT1M MT1X MT3 MX1 MX2 MYL9 N4BP2L2 NCAM1 NCMAP NEFL NES NFASC NFKBIZ NGFR NKTR NNMT NRP2 NRXN1 NTN4 OAS1 OAS3 OBSL1 PAPPA PARP14 PDLIM4 PGM2L1 PHACTR4 PIK3R1 PLCG2 PLEKHA4 PLSCR1 PMEPA1 PNISR POLR2J3 PPFIBP1 PPP1R14A PPP1R14B PRX PSMB9 PTGDS PTN PTPRZ1 PTX3 RAMP1 RBM5 RBP1 RCAN1 RDX RIGI RNASE1 RNF213 RPL13 RPS19 RSAD2 RUNX2 S100A11 S100A16 S100A6 S100B SAMHD1 SCN2A SCN7A SECISBP2L SEMA5A SERPINA3 SERPINE1 SERPINE2 SERTAD1 SESN3 SFRP1 SLC16A12 SLC6A8 SOCS3 SOD3 SOST SPP1 STAT1 SVIP TAFA5 TANC2 TEAD1 TENM3 TFPI2 TGFBI TGFBR2 THBS2 THY1 TIMP1 TMEM176A TMEM50B TMEM59L TMSB10 TNFRSF12A TNFSF10 TPM2 TRIO TSPAN8 TUBB4B TYMP UBE2S UCHL1 USP53 VAMP5 VCAN VEGFA VMP1 WFDC2 WSB1 XAF1 ZFP36L1 ZNF277

Column: 41467_2023_42762_MOESM6_ESM.xlsx-Supp_Fig_3c-Unnamed_13
Caption: Source Data
Genes (198): A2M AASS ADM AEBP1 ALDH1A1 ANKRD36C APOE ARHGEF26 ATF3 ATP1A1 BCAS1 BST2 BTG2 C1R C1S CCL2 CCN2 CCN3 CD74 CD99 CDH7 CDKN1C CEMIP2 CHPF CLDN19 CNTNAP2 COL18A1 COL20A1 COL8A1 COXFA4L2 CRLF1 CTNNAL1 CTSD DCBLD2 DDX17 DKK1 DKK3 DNAJA1 DNAJB1 DRP2 EGFL8 EGR1 EMP1 F8 FAIM2 FBLN2 FGFBP2 FN1 FOS FOSB FTL GADD45B GAP43 GAPDH GATM GDF15 GFRA2 GFRA3 GLDN GSN H2AX H2AZ1 HEXIM1 HILPDA HLA-DMA HLA-DPA1 HLA-DPB1 HLA-DQA1 HLA-DQB1 HLA-DRA HLA-DRB1 HLA-DRB5 HSPA1A HSPA1B HSPH1 ID2 IER2 IER3 IFI27 IFI35 IFI44L IFI6 IFIT1 IFIT2 IFIT3 IGFBP4 IGFBP5 IGFBP6 IGFBP7 IKZF2 IL17B INTS6 IRF1 ISG15 ITIH5 JUN JUNB KCNE4 KCNK12 KLF4 LAMA2 LAMB1 LIMCH1 LMTK1 LOX LPL LY6D LY6E MAF MAP1B MBP MDK MGLL MIA MIF MLIP MME MPZ MT1X MX1 MX2 MYL9 N4BP2L2 NCAM1 NCMAP NEFL NES NFASC NFKBIZ NGFR NKTR NNMT NRBP2 NRXN1 NTN4 OAS3 OBSL1 PAPPA PARP14 PDLIM4 PLCG2 PLSCR1 PMEPA1 PPP1R14A PRX PTGDS PTN PTX3 RAMP1 RBP1 RNASE1 RPL13 RPS19 RSAD2 RUNX2 S100B SAMHD1 SCN7A SECISBP2L SEMA5A SERPINA3 SERPINE1 SERPINE2 SERTAD1 SESN3 SFRP1 SLC6A8 SLITRK5 SOCS3 SOD3 SOST SPP1 STAT1 SVIP TFPI2 TGFBI THBS2 THY1 TMEM59L TMSB10 TNFRSF12A TNFSF10 TPM2 TRIO TUBB4B TYMP UBE2S UCHL1 USP53 VEGFA VMP1 VPS13C WFDC2 WSB1 XAF1 ZBTB16 ZFP36L1 ZNF708

Column: 41467_2023_42762_MOESM6_ESM.xlsx-Supp_Fig_4b_Fibroblast-Feature
Caption: Source Data
Genes (49): ABCA8 ANGPTL7 APOD C1R C1S C7 CD177 CDH19 CLU COL1A1 COL3A1 CRABP1 CRISPLD2 CST1 CST3 CXCL14 CYP1B1 DCN DIO2 FBLN1 FIBIN GDF15 GPC3 IGFBP5 IGFBP6 ISLR ITIH2 LAMA2 LEPR LUM MGP MIA MMP2 NBL1 OLFML3 PRELP PTGDS PTN RARRES1 RBP4 RGS2 SCN7A SERPINA3 SERPINF1 SFRP4 SLPI SPP1 TIMP1 TNNC1

Column: 41467_2023_42762_MOESM6_ESM.xlsx-Supp_Fig_4b_Endothelial-Feature
Caption: Source Data
Genes (46): ABCB1 ABCG2 ACKR1 AQP1 CAVIN2 CCL14 CD74 CD93 CLDN5 CLEC14A DNASE1L3 ECSCR EDN1 EDNRB EGFL7 EPAS1 ESM1 FLT1 GIMAP7 HLA-DRB1 HSPG2 HYAL2 IGFBP3 INSR ITM2A NHERF2 NOTCH4 PECAM1 PLPP1 PLVAP PODXL PRSS23 PTPRB RAMP3 RBP7 RNASE1 S100A10 SELE SLC2A1 SLCO2A1 STC1 TGM2 THBD TM4SF1 VWA1 VWF

Column: 41467_2023_42762_MOESM6_ESM.xlsx-Supp_Fig_4b_PC_VSMC-Feature
Caption: Source Data
Genes (43): ACTA2 ACTG2 ADIRF BGN CALD1 CASQ2 CCDC102B CD36 CNN1 COL14A1 COL4A1 COL4A2 COXFA4L2 CPE CPM CRIP1 CSRP1 CSRP2 DSTN FILIP1L HIGD1B IBSP IGFBP2 IGFBP7 ITGA1 LMOD1 MCAM MMP9 MUSTN1 MYH11 MYL9 MYLK NOTCH3 PDGFRB PLN PPP1R14A RGS5 S100A4 SOD3 TAGLN THY1 TPM1 TPM2

Column: 41467_2023_42762_MOESM6_ESM.xlsx-Supp_Fig_4d-Unnamed_0
Caption: Source Data
Genes (28): CCL20 CCR7 CD3D CD3E CD4 CD8A CD8B CTLA4 FCGR3A FGFBP2 FOXP3 GIMAP4 GIMAP7 GNLY GZMK HSPA1A HSPA1B IFIT3 IL7R ISG15 KLRB1 LAG3 PDCD1 PLCG2 PRF1 SELL SPON2 TIGIT

Column: 41467_2023_42762_MOESM6_ESM.xlsx-Supp_Fig_4g-Unnamed_0
Caption: Source Data
Genes (64): C1QB CCL17 CCL18 CCL20 CCL22 CCL4 CCL5 CCND2 CCR7 CD163 CD276 CD40 CD44 CD86 CLEC7A CTSA CTSB CTSC CTSD CXCL10 CXCL11 CXCL9 CXCR4 E2F3 EDN1 EZH2 FGFR1 FN1 FYN HEY1 IDO1 IL1A IL1B IL4R IL6 IRF1 IRF4 ITGAV JAG1 JAG2 KYNU LYVE1 MERTK MMP14 MMP19 MMP9 MRC1 MSR1 NOTCH1 PDGFA PTK2 SPP1 STC1 TGFB1 TGFB2 TNF TNFAIP6 TNFSF12 TNFSF8 TYMP VCAN VEGFA VEGFB VEGFC

Column: 41467_2023_42762_MOESM6_ESM.xlsx-Supp_Fig_4h-Unnamed_0
Caption: Source Data
Genes (99): ACP5 AHNAK ANXA1 AP1S2 APOC1 APOE C1QA C1QB C1QC CAPG CCL18 CCL2 CCL20 CCL3 CCL4 CCNL1 CD36 CD44 CD63 CDA CDC42SE1 CKLF CSTA CTSB CTSC CTSD CTSS CTSZ CXCL1 CXCL10 CXCL9 CXCR4 DNAJB1 DUSP1 DUSP6 EIF5A EMP3 FABP5 FBXL5 FOS G0S2 GPNMB GPR183 H1-10 HNRNPH1 HSP90AA1 HSPA1A HSPA1B HSPH1 IL1RN IL7R JUND KLF10 KLF6 LGALS1 LIMD2 LITAF LST1 LYZ MDM4 MEF2C METTL9 MGST1 MMP9 MNDA MPEG1 NCF1 NRGN NUPR1 PLA2G7 PPP1CB RGS1 RHOB RPL36A RPL39 S100A10 S100A12 S100A4 S100A6 S100A8 S100A9 SELL SERPINA1 SLC2A3 SOD2 SPP1 TGFB1 THBS1 TIMP1 TMEM107 TMEM176A TMEM176B TSPO TXN UQCRB VAMP2 VCAN YPEL3 ZFP36L1
